Paper: PMC10744359
Source: Rummagene, which extracts columns of genes from supplementary tables. Genes are given as human symbols even where the study used another organism, and not in the table's order.

Column: marinedrugs-21-00632.nxml--Unnamed_3; marinedrugs-21-00632.nxml--Unnamed_8
Caption: which could be assigned to the α-anomeric protons according to their small coupling constant (**Table 2**)  1H/13C chemical shifts of the branches bAG-1C1C2C3C4C5C6C7C8
Genes (6): C2, C3, C4A, C5, C6, C7
